Paper: PMC7486102 (part 1 of 3)
Source: Rummagene, which extracts columns of genes from supplementary tables. Genes are given as human symbols even where the study used another organism, and not in the table's order.

Column: aba1190_Table_S1.xlsx-DEGs-List_of_genes_that_are_differentially_expressed_among_RCA_subgroups_D8_BDD2-C8_sorted_cells_and_D8_CD13_CD201_dual_antibodies_sorted_populations
Caption: aba1190_Table_S1.xlsx
Genes (522): HBA1, OSBP, RIPK2, PHKA1, VRK1, USP5, SERPINB7, ARG2, PEX39, EFCAB7, IGFBP4, EME1, NUP107, PPM1N, CKAP2, YPEL3, CDCA5, FAM50A, MTFR2, PWP2, HEBP1, AZI2, SF3A1, TMEM263, PIERCE1, H1-3, MNS1, LMO7, HJURP, FBH1, PBK, TRAF3IP2, NT5C2, STK3, TDRD3, ADIRF, ZFC3H1, CENPS-CORT, CDH13, DBN1, NPRL3, ZW10, PSG4, KRT37, LBHD1, IGFBP3, WASL, ATL3, PROCR, APIP, OGG1, OSGIN2, NEXN, DLL3, CDC23, UAP1, CENPW, IL13RA1, ITPRID2, ATP6V1C2, SLC38A10, CCNYL1, ZKSCAN1, BCAR1, CLDN7, TRMU, TNFRSF1A, MT2A, MYCBPAP, SEMA4G, CTHRC1, SGO1, RABL6, CHN1, RPTOR, MKI67, KCTD18, NIN, POLR3GL, ZNF337, MCM3, VASN, IGSF8, TSR2, CIPC, KIF23, SLC6A8, PNPLA2, MICALL1, TDP2, NMB, USP53, SPC25, RNF168, KRT18, GPALPP1, VRK2, DAB2, DTL, RIN2, CAV2, SCCPDH, MAGI1, AKT1S1, CITED4, FN3KRP, TGFBR2, ZNF746, MANF, FLVCR2, UBE2T, SCUBE2, DENND1A, AP5Z1, ENOX1, DBF4, PTPN14, GAA, TCF15, FOXF1, CSRP2, SLC67A1, TRIM23, TRMT2A, CRACR2B, ANKRD37, CCNA2, FOSL1, HADH, TROAP, ANLN, SIK3, SNAI2, DPYSL3, PRC1, MEAK7, ARHGAP11A, C3, TSPAN31, FAM91A1, CZIB, MIS18BP1, EMP1, ACO1, PLK1, GMNC, GJB3, ECE1, SLC35D1, RNF8, CLSPN, LFNG, TM7SF3, CNKSR3, MND1, BUB1, CEPT1, MTMR4, NCOR2, NEDD4, TAMALIN, PSMC3IP, FARP2, KLHL24, PHLDB2, TRIM52, FEM1A, DUT, MLKL, LPIN2, DEDD, CGGBP1, SYNJ2, TRIM17, HEBP2, MAIP1, ASPM, MFAP4, RESF1, MYPOP, KDM1B, PTGFRN, PSTPIP1, NCAPD2, DHDDS, SIRT7, PSG5, FAF1, TYW2, WWOX, LSM14A, MCM10, ESCO2, PAGR1, AURKA, ECT2, NNMT, RBMS3, MREG, SPDL1, RAP1GDS1, CAB39L, RNF40, BARD1, IRF9, HAUS8, DONSON, HNRNPA0, PINLYP, KCND3, BTRC, NDUFC2-KCTD14, CPLX1, MFAP5, CSNK1E, DSEL, ORC3, CDKN3, NEIL3, EPHA2, CDK1, PRR11, CDC45, COMTD1, POLA1, SNX12, NPIPA1, FAM76B, SLC25A14, ZNF773, SWI5, RARRES2, DROSHA, WNT5B, TRIP13, TUSC1, MROH6, ELN, EIF4EBP3, EVA1A, ZNF280C, SMIM11, RBPMS2, SRP68, RNF103, PCBD1, ORC1, H2AC25, PGF, HSPBAP1, GCFC2, CKAP2L, RHOT2, MBD3, SMARCA2, PEA15, PDGFRB, C1QTNF9B, PALB2, FDXACB1, RIPOR1, TOP2A, ZNF688, MYLK, LRRC2, HBA2, EBP, ARHGAP42, TMC6, METRNL, MED1, PIP4K2A, SLURP1, DEAF1, HES1, GALNT6, RAB11FIP5, EPB41L2, AMOTL2, TBX3, CDC34, ERCC2, ASAP2, LY6D, BAHD1, GREM1, BIRC5, HELLS, PRRG1, SMAD7, CDKN2D, CAMTA2, OSCP1, NUF2, NFE2L3, SEC24D, NFE2L1, R3HDM2, DLGAP5, YPEL2, UBE2Q2, PARPBP, CFLAR, KIF20B, NHERF2, WDR18, STEEP1, NDC80, DYNC2I2, RPP25, CYP2S1, NCAPH, WDR45, KIFC2, GAS2L3, LBR, VSIG10L, ID1, THBS1, RAD51AP1, POSTN, MCM7, ZNF33A, AAGAB, PGAP6, NCKIPSD, RWDD2A, C12orf43, CCNB2, UHRF1, MLF1, UTP3, KCNJ12, POLA2, CEP68, CLMP, CSAD, F11R, WRAP73, SDC1, MELK, RPL39L, RGS20, TNFRSF12A, ZBTB11, SEC23B, WDR73, WRNIP1, ALPL, ZNF761, VEPH1, RP2, CATSPERZ, HEG1, INPP5F, IGSF9B, EMC9, MYC, CREB3L1, SAMD9, TPX2, GNB1, SUV39H1, BUB1B, ZNF441, LATS1, GRWD1, GPD2, MYT1L, GINS1, TMEM45A, HMBOX1, ACOT9, AMIGO2, SLC7A5, CDC20, REEP3, CENPK, DHFR, MISP3, CCM2, CWC22, PCM1, GRPEL2, MCRIP1, ID3, TNNT1, KRT6A, SF3B4, ERBB3, CTSH, OGDH, GPRASP2, POLE3, PITX1, PSPH, RRAD, CENPO, SORD, P3H1, IMMP1L, C4orf46, ZFP36L2, CENPF, UPP1, MAN1A2, TIGD5, DYNLT2B, PPP1R8, DIP2A, AJUBA, IFIT3, AGPAT2, PALLD, ATP8B3, HMGB2, UBE2C, IER5, CDK5, NCBP2AS2, BICC1, RRAS2, CEP63, SH3PXD2B, COL9A3, GPX8, FBXO2, TPM1, PITPNA, LENG1, RFC3, SLX4IP, TIMELESS, CCN1, KIF20A, TNC, MCM5, BAP1, RRM2B, MTFP1, GTSE1, CCNB1, HPDL, CORIN, FOSL2, PDCD7, MEIS3, LCN2, TWNK, ZWINT, MGME1, KISS1R, GDPD1, OSGIN1, SUMF1, VPS26B, SMC4, NRP1, SUPT20H, TACC3, GSE1, MTERF2, ECHS1, C1QTNF5, INHBA, TIPARP, PDGFA, TACO1, GEMIN2, TBC1D25, RMDN2, LGALS7B, PHGDH, RNASET2, SGO2, PCLAF, FAM43A, RECQL4, NCAPH2, TGIF2-RAB5IF, DCXR, PRMT9, SDHAF4, TP53I3, COL3A1, KBTBD3, KIF22, HAUS4, CKAP4, WNT1, ANKFY1, SUN2, ENKUR, ALG11, NT5E, HBZ, APH1A, DNPEP, CDCA2, ZC3H4, DSCC1, AURKB, ZBTB33, ACYP1, TBC1D1, EHBP1, CDCA8, CENPE, CASD1, FAM114A2, ME1, INTS15, KCTD15, IFT38, TYMS, ZDHHC4, TGFB1I1, COL11A1, SMIM19, AUH, PRPS2, RHBDD2

Column: aba1190_Table_S1.xlsx-DEGs-Unnamed_1
Caption: aba1190_Table_S1.xlsx
Genes (390): RAD51, ZFPL1, PDLIM4, NFKB1, RFC3, H4C3, PCMTD1, PBK, PRELP, HRH1, IFIT5, CCN1, YPEL5, FOS, MRAS, SNAI2, HEXIM1, CHEK2, ANGPTL4, SKP2, LMO7, CEP135, BCL7C, HNRNPUL2, ADAM33, SPC25, MKS1, EHD3, POLE2, ELOVL1, ANTXR1, ZNF695, QSOX1, PLAT, TGFBR2, MGAT2, HEG1, GAK, CDCA7, ST6GALNAC4, CDHR1, EDEM3, GRK5, CRIPTO3, PRPF19, B3GALNT1, SPOCK1, DYNLT3, ANGPT1, GLT8D2, RECQL4, IFNGR2, ITGA5, CREB3L2, RRAS, GAL, EPHA2, PIGF, FRMD6, GPC1, PRSS3, NCAPH, FEM1A, SLFN5, SNRPA, NDFIP2, AOPEP, BLOC1S3, TMEM120A, TNNT1, AMOTL1, TH, TSPAN14, PLTP, RIOX2, CLP1, CTHRC1, ARHGEF39, CEP170, DPP4, C11orf24, FOLR1, PRMT6, SPRYD3, ARMCX3, ARSJ, SLC7A1, MVP, KPNA1, KCNK6, FHL2, SMIM14, WASHC5, TCF7L1, LUM, TMBIM1, IFFO1, ZMIZ1, SLC16A4, PAPSS2, NCAPG, TRAIP, SCO2, RBM26, GFPT2, FBXO17, TMEM98, FOXD1, POLR1B, PTHLH, RAD9A, IFI27L2, MAMDC2, RPP38, KLHL21, ANPEP, MID1, GDF3, NAV1, FAM20C, RBMS3, TBCE, JUNB, BLM, CXorf38, LTBP1, PCBP4, OS9, CRIPTO, TIMP3, TMEM250, SLC35E4, FJX1, SERPINE1, CLSPN, F11R, CAMK2G, PDGFRA, CTSL, FBN1, EFEMP2, EHD2, THBS2, CAT, PROCR, TGM2, SHKBP1, LIM2, POMT1, ZDHHC7, KDELR3, SLC10A3, PLK4, WDR3, SAAL1, FANCE, GMNN, ANKRD13A, PAM, SCARB2, COL1A1, SERPINB9, IRF3, YJU2, AXL, PNMA2, MND1, DUSP1, KDM2A, NHERF2, CDCA5, AURKB, PTN, HPS5, OGA, ACKR3, CYP1B1, FKBP15, SUOX, RNF115, PCYT1A, SEC14L1, MN1, HPCAL1, THBS1, POLR3D, GSPT2, RHBDD2, CXADR, LOXL2, TM4SF1, LARP1B, MYD88, MGST2, PI4K2A, MICAL2, GLIPR1, TLK2, LRTOMT, TRABD2A, STMN2, SLC38A6, AASS, ENG, SUGCT, CDC34, SMOX, PHLDB1, SLC7A11, PLAUR, B3GNT7, FBLN1, COL1A2, PDCD4, TFAP2C, XPNPEP3, VAMP8, TIMP1, EXT1, C3orf38, FDXR, VAC14, C15orf61, PAF1, IL1B, FAM219B, RPAP2, GPAT3, ASB8, REEP4, CORO1B, CDC6, COL3A1, VMA12, CAV1, STRA6, TMEM138, NR1H2, TNC, ANKRD27, PCSK9, TSLIG3B, GINS1, CARM1, SPATA20, TMEM183A, DNAJB4, CHCHD10, PLAU, BTAF1, YIPF3, SPAG5, TXNIP, ZNFX1, ABHD4, TMEM263, TEX264, PPP1R3C, MIX23, CSKMT, RGMB, ATG4D, TTI1, MFAP2, HES1, ZNF431, P4HTM, GPSM1, PDGFRB, ARMCX2, TOMM40, FLYWCH1, IL32, ATP2A2, ANKRD54, CENPU, MBTPS2, MAP7D3, CCND1, SPINDOC, URGCP-MRPS24, FAHD1, HDAC8, PRRX1, TFPI, SAT2, CCN2, IPPK, HMGB2, MAGED2, ZDHHC9, PLK3, CCDC85C, RAB10, DEPDC1B, ITGBL1, DKK3, SLC25A19, TNFAIP1, SNCG, LIX1L, ZDHHC5, P4HA2, ACYP2, TOE1, EXOSC2, MT1G, SAFB, URGCP, PNPO, SNURF, CHMP7, TERF2IP, ID1, MPHOSPH9, DUSP7, KCNMB4, GNPDA2, UNC45A, DNAJC22, RRP9, TMEM45A, MXD4, SEMA4D, NNMT, RCN3, CD44, CDK1, KCTD10, VPS41, SEPHS1, SRPX, ORAI3, CD59, PPDPF, IRF2BP2, CDKN2A, SUGP2, PIGB, RNF14, H3C3, ANKRA2, INTS14, RASSF8, ZC3H8, SLC5A3, SCAF8, IKZF5, LZTS2, TRMU, KIF15, CAVIN3, MOB3A, FN1, EOGT, ME1, ZFP36, TACC3, GINS3, MCRIP1, SLC35G2, EARS2, GPR176, IRS2, SKA3, COL6A3, LAMB2, TNFAIP8L2-SCNM1, ADAM19, PKIG, NECAP1, WDR45, ABRAXAS1, MDK, TFRC, MAP1A, DAB2, FAM89B, TSPAN15, TBC1D23, ZCCHC24, VEPH1, UBE2T, ZNF622, MCM8, TRIM32, ZBTB25, TRIM47, POLG, LXN

Column: aba1190_Table_S1.xlsx-DEGs-Unnamed_2
Caption: aba1190_Table_S1.xlsx
Genes (1228): NFAT5, TGIF2-RAB5IF, DNAJC1, ANLN, PIGB, CAPRIN2, UBE2D2, COPB2, UQCRHL, PSRC1, TOMM70, ABRAXAS1, PPRC1, BCAT2, LYAR, VPS33A, UBA5, MID1, LAMB2, IGFBP7, EZR, ZNF24, CENPN, RANGRF, CHST11, TMX3, BCLAF1, STRBP, ZNF518A, PICALM, ZFAND4, TWSG1, NECTIN3, PDCD11, MTMR12, HAUS4, DBNL, ARHGAP5, PUM3, STAMBP, AIG1, MFAP4, CFAP95, ODC1, APPBP2, MAP3K20, PCID2, RPL7L1, PABPC3, PFN2, IPO7, CTCF, HACD2, KYAT3, FKBP14, MICU2, ZFAND6, CETN3, C1GALT1, OXSM, LIMK2, USP44, ORC1, ZNF585B, UBE2Q2, TIAL1, B9D1, SPART, LRP4, RLIG1, UCK2, PLD3, PAPOLA, RAD23B, LAS1L, PIGK, FKBP9, TFAP2C, EPHB3, DCBLD2, TPD52, TMEM205, COL5A1, SUSD1, DEPDC1B, FOXH1, TRIM22, LHFPL6, UQCC4, WDR43, CHD8, NUSAP1, PDZD4, ATE1, FBXO45, CTDNEP1, TCTN1, KNTC1, ESRP1, ARSK, SFRP1, LIN28A, SMARCAD1, BAD, RNH1, CAAP1, ST3GAL1, CHEK1, FKBP7, PATZ1, ARL6IP1, ATF7IP, SIL1, ZBTB44, RNF187, NINJ1, DOK4, SRP72, MND1, WNK3, LAMA4, ARHGAP23, SALL2, ATXN2, RHOB, CLSPN, SLC50A1, GSTK1, BICD2, CDKN2A, ARL6IP6, MFSD11, TTC5, UMPS, DSN1, BUB1B, DDX21, SPC25, POLR3G, PABPC4, SLC9A7, PDP2, CLASP1, COMMD1, CLEC2D, ELAC2, GSG1L2, MCC, HSPBP1, RBM23, GSN, MME, MED1, TMEM141, TTK, DNAJA3, LTV1, SLX4IP, KPNA6, RNF26, APTX, MTMR9, JMJD1C, FCGRT, F2RL1, RPL14, AKR1C1, ZGRF1, SLC39A8, TULP4, TFIP11, UBQLN2, FBN1, FAM169A, NOL11, B3GALNT1, TNFRSF10D, PTGFRN, UTP20, LPIN2, SLC17A2, IST1, HMMR, CAVIN1, LIPA, AHR, NDUFA10, ZBTB33, HSP90AA1, CTNND1, PTPN12, C5orf22, RBM27, ZFTRAF1, RBP1, CDKN3, ZNF649, NMD3, RGS2, TRIM2, CCDC97, COMMD3, SREK1IP1, ADA, CCDC112, RDH10, PARPBP, WIPI1, AKIRIN1, PRKG1, GNB4, ZMYND11, FANCD2, SUZ12, MLLT3, RNASEH2A, MYO1B, FLNC, USP34, CRNKL1, SLC30A4, COL1A1, ETV6, CRYM, KLHL23, SLCO5A1, BHLHE40, SLC16A1, PMAIP1, MED15, PGM2L1, ZNF410, ATP11C, PTPRA, RBM18, JUNB, IGFBP5, ARHGAP29, NFE2L3, CDC6, PLBD1, RABEPK, PCOLCE, C2orf42, CCDC88A, SNAPC1, EPCAM, NAP1L1, MRPL58, ZNF608, AJUBA, B3GALNT2, TSLIG3A, PTTG1, PRNP, PDLIM1, NSD3, MGME1, WDR13, DLGAP5, BCKDHA, PAGR1, DUSP4, THUMPD1, TAF1, SSBP2, CDCA5, FBXL18, PPP2R5D, FMNL2, ZMYM2, PLK2, AP1S2, SRI, DPH2, KDM4B, AFAP1, UBA2, URGCP-MRPS24, PRIM2, SH3PXD2A, USP39, NCAPD2, CCDC50, FAM174C, CENPQ, RIOK3, OSTM1, NSMAF, TUBA1C, LARGE1, SDF2L1, RUNX1, DHX9, SELENOI, COA5, HJURP, FLYWCH1, NCLN, SBF2, TICRR, COG6, FASTKD4, TCF7L1, PUM2, SLC22A17, TFPI, PTPRR, CCM2, STK24, NSMCE1, RARB, RNF170, H2AX, CLIP1, TXNDC5, HSPA8, IDS, MFGE8, HNRNPLL, GDAP2, PITPNA, MICAL1, CDT1, BTBD3, BAZ2B, ARL13B, SNCG, HCFC1, MT1E, NRG1, FKBP1B, AXIN1, ABHD12B, U2SURP, PHKB, NOMO1, LARP7, ABL2, SLC48A1, PPP2CB, CTSK, ZNF721, HEG1, MRPL1, BUB3, PPM1A, PIGP, SMIM15, BMP4, VRTN, CEP57, NCOA5, NIPAL3, HSPA9, LYPLAL1, NAB1, PGAM5, CSTF2T, PUS7L, MMD, GALNT10, GRIN3A, CDC27, PHC1, HTRA2, ID3, SMIM13, COL21A1, CCDC86, KIF20B, JUN, CDC25A, UBE2S, NAT10, UTP14C, CENPK, EXTL3, STK17A, CENPF, NARS2, TFAM, PDCD10, TARBP2, KCTD20, TYW5, FBXO22, NOA1, EMP3, TIPARP, IRF3, S100A13, GDF15, STC2, DUSP14, GJC1, PUS1, GPM6B, VKORC1L1, TMEM131, IFT25, IL13RA1, FBLN2, SYT1, C18orf21, NR4A2, NASP, AP1G2, TSPAN31, BLM, FYTTD1, MAN2B1, CGGBP1, SLC38A10, FURIN, LRP10, CUL4A, ERBB3, LAMC1, YWHAG, ITPRIPL2, DSG2, MAD2L1, PIGBOS1, PTBP3, CCDC92, UCK1, SRGAP2B, GCNT2, SPDL1, R3HCC1, TMEM43, UXS1, PCGF6, PIP4K2C, WLS, ATAD5, ASPM, CCDC59, THOC5, VAC14, GLS, BMI1, PLSCR3, ZFP91, HMGA1, N4BP2L2, SERPINB12, UBE2E2, FBXO5, PGAP2, ARHGEF3, MXRA7, SGO2, SP3, CWC27, CHRAC1, PAAF1, WSB2, MAT2B, PSIP1, CDC20, LDB1, CLCC1, MYBBP1A, BCL2L12, PYM1, TAF1D, CCDC14, SCAP, TMEM219, HEY2, FGF19, ZNF22, SUSD2, TTC17, HOXD1, STK32A, BPHL, RAPGEF1, MYSM1, DCPH1, KMT2B, ADISSP, PRKAR2A, RTP5, POLR1C, PARP2, MRPS9, NCAPG2, WDFY1, SOD2, CPXM1, USP28, SGO1, TAF4, IRF2BPL, KAT7, MCM3, POLR3K, CCNG2, GRIPAP1, RPL17, ZNF486, COL4A1, RNF220, TMEM161A, KDM4A, TM7SF2, NDC80, SNCAIP, RNF19A, SYT6, LARP4, GTSE1, IFNGR1, LMNA, ZNF106, INPP5F, IFT20, LEO1, SNX18, AURKB, TENT2, RBM47, APOBEC3C, SUN1, COL6A2, KRT19, TOMM7, DHTKD1, RRM2B, PTGR3, SH3KBP1, ANP32B, CLIP3, GNG10, CD24, IPO11, ING4, FGFR2, POM121C, SNRPE, YPEL5, EME1, TMEM60, MROH8, TP53, SLC35B2, HMGN5, GLDC, VAMP8, AASS, RCHY1, ABRACL, PDXDC1, DHFR, SMAD5, LGALS3BP, HTR7, ARV1, CKB, JADE2, PKP4, ZNF16, FEN1, EFEMP2, STARD4, PIGN, MIMS2, RASAL2, H4C3, RHOF, SIRT1, CNOT8, JARID2, RANGAP1, FASTKD3, SECISBP2, CRIM1, EIF2B2, MMP16, SLC29A1, RRM1, FGD4, NAGA, BNIP2, CMTR2, EMD, CSNK1D, PRDX6, NOTCH2, IFRD1, RAB3B, TMEM69, CENPU, IQCJ-SCHIP1, ACY1, SUGP2, PRPSAP2, SGSM2, DKK3, PHACTR4, HELZ, POP1, SEMA4D, TSFM, AP1M2, AKAP8, FABP5, CEP15, TENT5B, AK4, SLC25A35, ZFYVE16, APCDD1, MRTFA, APIP, TP53INP1, EMP1, LOC102724594, NCOA4, FLT1, CDK5RAP2, UBA6, AURKA, MPP1, RAD54B, BRD8, CD83, BBC3, ZNF211, GAR1, POLR2J, MRS2, CAP2, ID2, COL5A2, COL6A3, GOLGA7, MFAP1, MRRF, SCARB2, PARD6B, INO80D, EPB41L5, CAST, VASP, ZNF232, HPS3, QPCT, FGD2, CRIPTO, MANBA, KIF2C, ARFGAP1, ABHD12, MPHOSPH6, CPD, ZNF43, CEBPZ, EPHA2, WNT5A, MYBL2, TECR, ZWINT, CEP83, TM9SF3, FBP2, NANOG, ETHE1, SNU13, MTHFD1, YAE1, CORO7, GDE1, SLFN12, PELI2, ORC6, PPP2R5E, NTS, GLYAT, SDC2, WIZ, PIGC, TOPBP1, ANTXR1, FRAS1, MAPKAPK2, FCF1, AKAP7, PELP1, ANP32E, UBE2C, ACO1, MRPL21, NUCB2, APOE, NECAP2, ADD2, NDST2, CC2D2A, TNC, THBS2, VPS72, ACVR2B, LARP1, MT1G, AAAS, GTF2H2, ECHDC1, ALDH3A2, CDK1, HMGN4, CWF19L2, LZIC, LAMTOR3, TPRG1L, ZNF561, LIG1, EIF1AX, MAPK7, REV1, ATP6V0C, NDUFA5, AUP1, NOP56, CAVIN3, SECISBP2L, GSPT2, EIF3E, SRR, REV3L, MTIF2, ALKBH4, OIP5, SNRPG, ZNF331, QPCTL, PLCH1, TCF12, POLR2K, EFNA5, TBC1D23, LINGO2, ABHD17B, CDC73, DERA, ASAP1, CASC3, CLN6, NDUFS1, SLC20A2, HIPK2, SUPT6H, BOD1L1, NUP35, VANGL2, ALG3, PLEKHA1, PUM1, PEX13, AXL, CKS2, RAB30, ISG20L2, PHLDB1, ASF1B, CEP78, CLMP, CHST12, MAGOH, COL26A1, MRC2, DDX55, GATC, ADSL, SLC35E2B, PIKFYVE, APH1A, SUV39H2, MXD3, NIT1, COX16, SPTLC2, PCNX4, TPX2, CIMIP2A, DIAPH3, PAK1IP1, DARS1, PLPP3, JAM2, ITGB3BP, ROBO1, NLGN4Y, NPM3, CDKN1A, USB1, CCNA2, FUNDC1, SETX, NFRKB, SLC14A2, SULF2, PCNT, BCL11A, CD9, TGFBI, FRAT2, NUDCD3, L3MBTL2, PRAF2, NIPSNAP3A, PLK1, NDUFA12, UBE2I, SHISA5, RBPJ, POSTN, HMOX2, RPF2, PSAT1, GNPTAB, RPAP3, TBCC, PLEKHG2, ZBTB3, S100A16, ARF3, TMED4, POF1B, IGDCC4, BMP1, SPINT1, PTPRG, NCBP2, PCDH18, CNIH4, MCHR1, HOXA1, TCOF1, TRIP13, ZNF146, MT2A, TBC1D1, RHNO1, RPL9, SLC16A2, COTL1, BPNT2, BCAT1, PLLP, MGST1, MT1H, SPAG5, SPRED2, NDC1, TAF3, DGCR6, PFAS, MCUB, ABL1, UBR2, LSM8, TMEM120A, S100PBP, CEBPG, WDR12, HSPB1, TANC1, TOR1AIP2, TMEM185A, CCNB2, ABR, ORAI2, RAD51AP1, TAF12, CD59, WBP11, PRSS23, TEX10, RNF44, GMNN, ASH2L, NDUFS3, ARHGAP1, ZNF138, SAPCD2, VSNL1, LGALS3, SHQ1, NEDD4L, CRIPTO3, METTL9, C2CD4A, PIF1, UQCC3, EML1, TNIK, MYEF2, TCAF1, CDCA2, MORC3, PHC2, CAPN12, PNMA2, SF3A1, PVR, KIF21A, RIF1, MCM10, ENTPD7, UBXN2B, KIF23, SEMA6A, DPPA4, CERCAM, C8orf58, CTSB, DSP, CHPF, LTBP1, METTL8, COG8, RBM41, CBFA2T2, C6orf89, MBOAT1, FASTKD2, RPL17-C18orf32, DDX54, SC5D, PARN, LMNB2, RPL22L1, CKS1B, FAM219B, XPO1, ZNG1F, LOXL2, FANCA, NRP2, CD58, CECR2, BIN1, COG7, PDGFC, GLIPR2, SCAPER, CENPE, ASS1, C9orf85, DUSP6, PIP5K1A, CELSR2, SNN, KIF11, TTI2, COL7A1, FSTL1, UBTF, CST3, MYH10, KIAA1217, IGF1R, HMCES, CDC37L1, RNF31, PCDHGC3, PASK, MTHFD2, MIF4GD, CSGALNACT2, CSTF2, WASHC2A, PLAT, ARL2BP, ADAM7, ZNF134, FZD4, HK1, NT5DC1, ZNF317, TROAP, MAPRE1, KLHL24, KDM3B, XPO5, AZIN1, TYW3, RMDN1, CCDC22, GINS2, ZNF771, DDX3Y, CUL4B, NBEA, GRAMD1C, GGT5, METTL16, SNRPD1, KDSR, RHBDD3, ZBTB39, SETD6, SS18L2, FERMT1, IFT52, CSNK1G3, ZNF667, GNA13, ERCC2, FBN2, MT1F, IREB2, RBPMS2, ZDHHC6, APBB1, CENPO, LARP4B, TBC1D14, YTHDF3, ID1, MCMBP, PHF20L1, KIF2B, XPO6, CERS6, FZD5, BMERB1, NBPF9, SCYL1, PRSS12, RRP15, PCK1, XKR6, SRSF6, UGP2, UST, TULP3, TK1, ARID5B, TOP3A, ZNF107, TLNRD1, NCAPG, CHKB, QRICH1, IGF2BP1, CSTPP1, DCTN4, HPGD, RP2, VRK1, DRG2, MANEA, MGMT, CDC42SE2, KNSTRN, CXXC1, CDH11, SLC16A9, KANK4, CELF1, SLC25A37, COMMD3-BMI1, ZSCAN10, KCTD2, LRRC40, S100A6, ZEB1, PALM2AKAP2, USO1, LBHD1, CRABP1, SOCS2, NR1H2, CRABP2, NACC2, LGALS1, NRP1, VIRMA, SLF1, GNG12, TOP2A, ZNF277, NBPF8, HMGB2, TIMM17A, RABEP1, RAB5B, KCND3, NCAPH, ARSJ, JAGN1, ENKUR, SNRNP200, ING1, TEX261, CENPW, SINHCAF, CDH3, NOL4L, TTC39C, GMNC, POLRMT, TBC1D8, NUCLEOLIN, STRADA, FANCL, NODAL, DDX41, PSPH, CLK1, MAP2, WDR36, KPNA2, PTPN14, LIMCH1, SYDE2, GPS2, ETAA1, BUB1, PSMB10, CMAS, SETDB1, PPFIBP1, MAN2C1, TRIML2, COL8A1, EFTUD2, ZNF622, OSBPL10, MT1X, USP3, USP4, CCNB1, ESF1, NES, ANKS6, KIDINS220, ECT2, MYC, CHRD, RNF126, DYNC2I2, PSMC3IP, TMEM106C, GABPA, SRF, CGNL1, SLC35B3, HERPUD2, ZNF718, ZNF512, MIB1, ZMYM5, PMP22, PRPF19, ALG6, NMU, CCDC8, HDDC2, ZNF347, P3H4, ZCCHC9, HILPDA, CDC25C, MED24, DTL, PCMTD1, RRM2, PIGU, ARG2, EPN2, MMP2, NDRG3, CYFIP2, TACC3, PRKX, CDH1, LYPD1, QSER1, C12orf43, COL2A1, DHRS4L2, RRAGB, CRCP, ADAMTS1, MRPS31, METTL13, BNIP3, MXRA5, COL4A2, GBE1, MYH8, AHCYL2, CPA3, ACP2, TRAF3IP2, CLDN12, ZNF101, CDCA3, RANBP2, CUTC, UGGT1, TMC6, BSDC1, SLC1A5, CTNNAL1, ERN2, RHBDF1, NPHP3, ZNF692, NUF2, CSK, JAG1, PLCB4, TP53I3, PRRX1, TXNIP, FAM168A, NEIL3, MOB3B, TERF1, SACK1D, VPS45

Column: aba1190_Table_S1.xlsx-DEGs-Unnamed_4
Caption: aba1190_Table_S1.xlsx
Genes (244): RETREG3, ADAMTS2, KLHL5, MXRA5, BGN, ZNFX1, BICC1, ADAM33, COL6A3, PRAF2, INHBA, ARHGEF40, STC1, SQOR, PLAUR, CTHRC1, P4HA2, TNFRSF19, PTGS1, SLC39A6, ARHGEF17, ZFP36L1, SERPINF1, ANPEP, SMAP2, FMN2, APCDD1L, PAMR1, SLC39A11, BTN3A2, STING1, UPK3BL1, SLFN5, TFPI, PPP2R3A, GSTM3, SPHK1, BMERB1, PRRX1, DPYD, CTSB, VEGFC, IFI27L1, COL6A2, NIBAN1, MAGEH1, PRELP, CD68, PDGFRA, DRAM1, UBE2L6, ARHGAP24, PDGFRB, CXCL8, ANKRD28, EGR1, SNAI2, IRF2BPL, SH3BGRL3, RRBP1, FRMD6, ERRFI1, ITGA3, ALPK2, VEPH1, IL1B, LRRFIP2, HES1, CERCAM, CDKN1A, TAOK3, DDR2, TRPV2, RERE, NR2F2, RAB11FIP5, GNG11, CAV1, ATP10D, PAPSS2, LOXL2, TRAF3IP2, ECM1, OXR1, RRAS, AEBP1, ITGA5, ENG, RUNX3, TSPO, WNT5A, NAV1, RCAN1, CAMK2N1, RAC2, SPARC, SP100, TNIP1, PLAU, MAP3K7CL, SLIT2, NTM, ADAM12, SH2B3, LOXL3, APPL2, CLIP4, TIMP1, WWTR1, MFAP2, TNFRSF1A, CASP7, GNPDA2, APOL2, GPNMB, SLC2A10, SAMD9, TGFBR2, RGMB, SELENOM, EHD3, TMEM204, SNX9, COL6A1, LY96, GPC1, FN1, NBL1, EDEM3, COL1A1, ADAMTS12, IRF1, SERPINE1, TMEM200A, FGF1, LAYN, C2CD2, SERPINB8, GBP1, NTN4, PAM, CBR1, HPCAL1, SCUBE3, FCRLA, SLC5A3, CSF1, CPED1, DYRK4, SERPINB7, SMIM14, CYBRD1, TXNIP, LOX, MICAL2, ABHD14B, TIMP3, PTPN13, CASP4, SOCS5, SEC14L2, EPS8, LRP10, THBS1, CXCL1, H1-2, THBS2, CD82, GANC, ANGPTL4, GLT8D2, LTBP1, TCF4, FAP, CHPF2, LMO7, COL1A2, CCL2, CAT, IFI27L2, CEBPB, FBLN1, AHRR, KDELR3, TNC, GRAMD2B, RABAC1, SPOCK1, GBP3, LGALS1, SEMA5A, RIN2, MAP1A, ZEB1, FLT1, C1orf198, AJAP1, DGLUCY, STAT6, EVA1A, ZHX1, LUM, FGF5, CREB3L2, LTBP2, DKK3, FKBP7, MYLK, RAB8B, F2R, FOSB, PDCD6, PDCD1LG2, IFI6, SFXN3, S1PR3, FAM20C, CPPED1, SMIM3, TSPAN5, FCHSD2, TTC31, JUND, TBC1D9B, HBP1, IL6ST, FBLN5, DUSP1, FBN1, SCARA3, MSX1, SMIM29, SASH1, SMAGP, RGS3, FOXF1, CCDC92, ATP6V1B2, SSH1, MLPH, GREM1, LPXN, RCN3, ASPH

Column: aba1190_Table_S1.xlsx-DEGs-Unnamed_5
Caption: aba1190_Table_S1.xlsx
Genes (135): CDC25A, CDHR1, LIM2, PIK3AP1, MT1X, SNCG, KCNMB4, MX1, VSIG10, UBE2C, MCM10, MND1, CD70, POSTN, DNMT3A, SMAD1, SERPINB9, NANOS1, B3GNT7, PPP1R14A, RFK, BARD1, AKR1C1, CDC6, CCNF, LPCAT3, AGL, ASRGL1, CD177, KANK4, SUSD2, ANO4, APOC1, ANKRD1, RESF1, MAD2L1, FOLR1, OLFML3, EEIG2, SYT6, FAM124A, PDGFB, ABCD4, SLC14A2, WIPF3, SSH2, FBN2, ZNF589, CLU, MCUB, PRKAR2B, PTPRR, ZNF138, HPGD, HELLS, CRIPTO3, CRIPTO, CTDSPL, KRT8, CDK1, FKBP1B, PLAAT3, SPP1, L1TD1, PLAAT5, PIPOX, FBP1, SPINT2, ELOVL6, ISYNA1, F11R, FAM20A, GPAT3, SLC16A9, ADD2, KDM1A, ORC1, AK4, RAB15, SLC2A3, IL18, VLDLR, BMPR1A, PLAAT4, ANXA3, FZD5, PAIP1, SLC7A8, MDK, TNFSF9, ZFP64, ALDH1A2, CD83, ST6GAL1, CCDC50, MEIS2, AKR1C3, RNF125, CDT1, SOX2, AKR1C2, TUBB4A, AQP3, MAP2, SOX15, PHKA1, PNMA2, RCN2, SCGB3A2, PLLP, ZNF101, FBXO5, VAMP8, OCLN, CALB1, CAVIN2, TSPAN18, YEATS4, SALL4, MT1G, CYP2S1, DNA2, TMT1A, LRP6, EXPH5, CCNA2, MYBL2, CDCA7, RCBTB1, GNG4, TSPAN6, CDIN1, TMEM64, ARL15, PCMTD2
